Gene lists read by software from the paper's tables and supplementary files (Rummagene). Names were converted to human gene symbols, whatever the organism studied; row order is not kept.

Genes (600): A1BG, A1CF, ABCA12, ABCA13, ABHD12B, ABTB2, ACMSD, ACOT12, ACSS3, ACYP2, ADAMTS3, ADAMTSL3, ADCY2, ADGRG6, ADGRL3, ADM2, ADPRHL1, ADRA1D, AFDN, AFG2A, AGBL1, AGMO, AGXT, AK5, AKAP6, ALDH1A1, ALG14, ANGPTL5, ANKRD13C, ANO3, ANO5, ANO8, ANXA3, AOPEP, AP2A2, APLNR, ARHGAP24, ARHGAP42, ARHGAP44, ARHGAP8, ARHGEF10L, ARHGEF28, ARHGEF3, ARHGEF4, ARL3, ASPA, ASTN1, ATG7, ATP13A4, ATP2C1, ATP8A1, ATP8B4, ATRNL1, ATXN7L1, AUTS2, B4GALT5, BBS9, BCO2, BFSP1, BICD1, BMPR2, BNC2, BRINP3, BRSK2, CA1, CAB39, CAB39L, CABCOCO1, CACNA2D1, CACNA2D3, CADM2, CADPS2, CALCR, CAMK4, CATSPERB, CBFA2T2, CCBE1, CCDC107, CCDC126, CCDC171, CCDC73, CCDC85C, CCSER1, CD226, CD244, CD28, CD58, CDC42BPA, CDC42SE2, CDCA7L, CDH2, CDK17, CDKAL1, CDYL, CENPQ, CEP126, CEP162, CFAP299, CFTR, CHRM3, CHST12, CIAO3, CLEC6A, CLIP4, CLYBL, CMIP, CMPK2, CMTM4, CNOT3, CNTN4, CNTN5, CNTNAP2, CNTNAP5, COL12A1, COL17A1, COL21A1, COL24A1, COMMD8, COPG2, COQ10B, COQ8B, CORO2A, COXFA4, CP, CPED1, CPQ, CPXM2, CRACD, CRIM1, CRPPA, CRY1, CSMD1, CSMD3, CTBP1, CTNNA3, CTNND2, CXXC4, CYLC2, CYP19A1, CYRIB, DACH1, DGKB, DIAPH1, DIAPH3, DMBT1, DMXL2, DNAAF5, DNAH10, DNAH14, DNAH5, DNAH6, DNER, DNMT3A, DPPA4, DSCAML1, DUSP16, EDEM2, EHMT1, EIF3H, ELMO1, ENAM, EPB41L4A, EPB41L5, EPHA7, ERC2, ERG, ERO1B, EVA1C, EVC, EXOC6B, EXOSC7, FAM117B, FAM135A, FAM13A, FAM168A, FAM184A, FAM20C, FAT3, FBXL20, FBXO42, FGD2, FGF14, FHIT, FIGN, FNBP4, FNIP1, FOCAD, FOXN2, FOXO1, FOXP1, FRAS1, FRMD4B, FRMPD1, FSTL5, GABPB1, GABRB3, GALNT11, GALNT18, GALNT2, GALNT5, GALNTL6, GC, GFRA2, GIPR, GLDN, GNAQ, GNAT3, GPC5, GPC6, GPR158, GPR26, GPRIN3, GRIA2, GRIA4, GRID2, GRK5, GRM1, GRM7, GRM8, GTPBP3, GUCY1A1, HAGHL, HAO1, HCN1, HCN4, HCST, HEATR5B, HERPUD1, HHAT, HMCN1, HPSE2, HS3ST4, HS3ST5, HS6ST3, HSPB8, HSPD1, HTR2A, IFT56, IL1R2, IL33, IMMP2L, IMPG1, INPP5D, INTS9, INTU, IQSEC1, ISM2, KANK1, KASH5, KCNB2, KCND2, KCNH7, KCNH8, KCNIP4, KCNMB2, KCNN2, KCNQ5, KCNT2, KCNU1, KCTD8, KDM4C, KHDRBS2, KIAA0825, KIAA1217, KIAA1328, KIF16B, KIFAP3, KLHL1, KMT2C, KNDC1, KPNA6, KRT36, KRT40, KY, LAMA2, LAMP3, LANCL1, LGR6, LHFPL2, LMBR1L, LMNB1, LOXHD1, LRFN5, LRRC1, LRRC36, LRRC69, LRRFIP1, LRRIQ3, LRRK2, MAB21L4, MACROD2, MAFA, MAGI1, MAGI2, MAN1A2, MANEA, MAPK10, MAPK14, MAPRE2, MASP1, MBOAT1, MCC, MCTP1, MDGA2, MECOM, MED15, MEIG1, METTL15, MGAT4C, MGAT5, MGST3, MICAL3, MIOX, MLH1, MMEL1, MMP3, MMRN1, MMS19, MMUT, MOB1B, MPPED2, MRNIP, MTCL1, MTR, MTUS2, MUTYH, MYADM, MYBBP1A, MYH15, MYLK, MYO10, MYO15A, MYO16, MYOZ2, N4BP1, NAALADL2, NALF1, NARS2, NAV3, NBEAL1, NCAM2, NCK1, NCKAP5, NDUFAF2, NEB, NEGR1, NELL2, NF1, NFATC2, NFRKB, NIBAN2, NLGN1, NME7, NOL8, NOX5, NPAS3, NRAP, NRCAM, NRG2, NRP2, NRXN1, NSD3, NTRK3, NWD2, NYAP2, OPCML, ORC5, OSBPL11, OXSR1, PACS1, PADI4, PAPPA, PARD3B, PARP8, PCDH15, PCDH9, PCLO, PDE3A, PDE7B, PDE8A, PDE9A, PDSS2, PELI2, PEPD, PEX7, PFKFB3, PGBD5, PGR, PHLPP1, PIGBOS1, PIGK, PIP4K2A, PLCB1, PLCE1, PLCG2, PLD1, PLD5, PLEKHB2, PLXDC1, PLXDC2, PNPLA5, POLK, PPP1CC, PPP1R12B, PRDM5, PRKAA2, PRKAR1B, PRKCB, PRKCE, PRKCI, PRKG1, PRKN, PRPF31, PRPH2, PSAT1, PTGES2, PTH2R, PTPRB, PTPRC, PTPRE, PTPRG, PTPRN2, PTPRR, PTPRZ1, PWWP2A, QRFPR, QTMAN, RAB32, RAD50, RALYL, RASGRF2, RASGRP1, RBFOX1, RBFOX3, RBMS3, RCAN1, RCC1L, RCOR1, RERE, RERG, RFX3, RGMB, RIC3, RIOK3, RNASEH2B, RNF144A, RNF150, RNF180, RNF213, RNF24, RORA, RPE65, RSPO2, RYR3, S1PR2, SBF2, SCEL, SCFD2, SDK1, SEC24A, SEC24B, SELENOI, SEMA3D, SEMA5A, SERPING1, SF3B1, SFSWAP, SGCD, SGCZ, SGMS1, SH3D19, SH3GL2, SHC3, SIPA1L3, SIT1, SKP1, SLC18A1, SLC1A2, SLC24A3, SLC25A26, SLC25A37, SLC27A6, SLC29A3, SLC35D1, SLC35F4, SLC39A13, SLC40A1, SLC44A5, SLC4A5, SLC6A3, SLC7A8, SLC9A9, SNRNP200, SNX7, SNX9, SORBS1, SORCS1, SORCS2, SOX6, SPACA1, SPATA16, SPDL1, SPHKAP, SPIDR, SPNS3, SPOCK1, SRGAP1, SRPK2, SSBP2, ST3GAL3, ST8SIA4, STAT4, STK10, STX8, SULF1, SUN1, SUPT3H, SVEP1, SVIL, SYNE1, SYT10, SYT16, TACR3, TAFA1, TAFA2, TATDN3, TBC1D22A, TBCK, TC2N, TENM2, TENT4B, TFEC, TFPI, THSD7A, THSD7B, THUMPD3, TIPE3, TLL1, TMEM117, TMEM131, TMEM132D, TMEM67, TNIP2, TOB2, TOE1, TOPBP1, TOX, TRAPPC13, TRAPPC8, TRIM33, TRIM44, TRPC6, TRRAP, TSC1, TSHZ2, TTC28, TTC6, TTC7B, TULP4, TUT7, TYROBP, UBE2B, UBR1, UBTD2, UFL1, UFM1, UNC13C, UNC80, UPF2, USH2A, USP6NL, UTP4, UTP6, VIPAS39, VPS50, VPS52, VWA3B, VWA8, VWC2L, WASF1, WDFY1, WDR4, WDSUB1, WLS, XDH, XKR4, XPNPEP3, XPOT, YAP1, ZC3H3, ZDHHC16, ZFAND3, ZFYVE28, ZNF16, ZNF174, ZNF618, ZNF653, ZSCAN22, ZSWIM6, ZWINT
Column: 13059_2024_3288_MOESM2_ESM.xlsx-Table_S20-Unnamed_5

Genes (77): ABI3BP, ADCY3, ADGRL3, AGBL1, AK5, ANO3, ATP8A1, ATRNL1, BMPR1B, BMPR2, CCBE1, CCSER1, CDH13, CNTNAP2, COL21A1, CPQ, CSMD1, CTNNA3, DENND1A, DGKB, ERC2, FAF1, FMNL2, GABRB3, GALNTL6, GPC6, GRIA4, GRID2, GRM5, GRM8, HS3ST5, HS6ST3, KCNIP4, KCNQ5, KHDRBS2, KLHL1, LDLRAD3, LRP1B, MACROD2, MAGI2, MECOM, MGAT5, MSRB3, NALF1, NCAM2, NELL1, NKAIN2, NOTCH2, PCDH15, PDZRN4, PELI2, PHLPP1, PLEKHA5, PRKAR1B, PRKG1, PRPH2, PTPRN2, QTMAN, RALYL, RBFOX1, RFX3, RSU1, RYR2, SDCCAG8, SETBP1, SH3D19, SH3GL2, SHC3, SORCS2, STPG2, THSD7A, THSD7B, TLL1, TMEM117, TRAPPC12, USH2A, ZNF804B
Column: 13059_2024_3288_MOESM2_ESM.xlsx-Table_S22-Unnamed_9

Genes (153): AAK1, ACSM2B, ACVR2A, ADAMTS17, ADAMTSL1, ADAP1, AHI1, ALCAM, ARHGAP15, ATP10B, ATP10D, ATP13A5, BACH2, BLZF1, CA10, CACNA2D1, CADPS, CAMK1D, CARMIL1, CC2D2A, CCDC191, CD55, CDC14A, CDH11, CERKL, CHCHD6, CLHC1, CNTNAP5, COL11A1, COL23A1, DGKB, DGKD, DNAH14, DNER, DOCK4, EIF4G3, ERBB4, ERC1, EVC2, EVL, FAM222A, FAT1, FCHSD2, FER, FOXP1, FRMPD1, GABBR2, GABRB1, GABRR3, GET4, GORAB, GPC5, HDAC9, HECW1, HMCN1, HMGCLL1, HYDIN, ITFG1, ITGB6, KANK1, KATNIP, KCND2, KCTD8, KHDRBS2, KIF21A, LRRC36, LRRC4C, LYPD6B, MAP2, MAP4K5, MARCHF10, MARVELD2, MDGA2, MKRN1, MTRF1, MYO16, NBEA, NIBAN1, NKAIN2, NMD3, NR2F6, NR3C2, NSUN4, NXPH2, OXR1, PAK5, PALM2AKAP2, PCDH9, PCLO, PDE8B, PDGFC, PDLIM5, PHC2, PIP5K1B, PKHD1, PLPPR1, PPCS, PPM1L, PPP2R2B, PRKCB, PRKCI, PRTG, PSME4, PTGIS, PTPN9, PTPRG, RAPSN, RASGRF2, RDX, RELN, RGS12, RGS6, RMDN1, RNF43, ROBO1, RPS27A, RSU1, SCFD2, SCMH1, SDK2, SEC31A, SEMA5B, SERPING1, SHCBP1L, SIL1, SLA, SLC13A4, SLC16A10, SLC2A12, SLC8A1, SLIT2, SMG7, SNTB1, SORCS3, ST6GALNAC3, STAG1, STK3, STPG1, SUPT4H1, SYT1, TBC1D5, TG, TRHDE, TTC29, TTC39B, UMAD1, WWOX, ZCWPW2, ZHX2, ZNF248, ZNF365, ZNF385D, ZNF438
Column: 13059_2024_3288_MOESM2_ESM.xlsx-Table_S24-Unnamed_4

Genes (368): A1BG, AAMDC, ABCB7, ABCC1, ABCC5, ABI3BP, ACACA, ACER2, ADAMTS17, ADAMTSL1, ADGRA3, ADGRB3, ADGRD1, ADGRL3, AFDN, AFF1, AIG1, AK3, AKR1D1, ALDOB, ALG8, ALOX5, AMPH, ANKRD12, ANKRD42, APOOL, AQP11, ARHGAP11A, ARMC8, ARMH3, ASNS, ATP10A, ATP8B4, AURKA, BBS1, BCKDHB, BPIFB1, BRINP1, BRWD1, BST1, CABS1, CACHD1, CARS2, CASD1, CASP14, CCDC102B, CCDC178, CCDC88A, CCDC90B, CCDC91, CCNJL, CCSER1, CDH23, CDH8, CEBPZ, CEBPZOS, CEP126, CEP70, CLEC16A, CLNS1A, CLPB, CLSTN2, CNTN3, CNTN4, CNTNAP2, CNTNAP5, COL4A1, COL6A2, COL6A5, COLQ, CPA6, CPE, CPPED1, CPQ, CPXM2, CSMD3, CYRIB, DACH2, DCC, DCX, DDIAS, DENND1A, DENND4A, DGKI, DGKK, DISC1, DLG2, DLGAP2, DNAH14, DNAH3, DNM3, DOCK10, DOCK2, DPPA4, DTNA, DYNC1H1, EBAG9, EDIL3, EFL1, EHD4, EIPR1, EMC6, ENOX2, ENPP3, EPG5, ERCC6L2, ERG, ERICH6B, EVC2, FAF1, FAM110B, FAM124A, FAM13C, FAM181B, FAM227B, FAP, FAS, FGF10, FGF7, FHIT, FNDC1, GAB2, GABRA3, GALNT5, GALNTL6, GAREM1, GAS2, GJB7, GLDC, GMDS, GPATCH2L, GPRIN3, GRAMD1B, GRAP2, GRIA1, GRID2IP, GRIN2B, HAPLN1, HEATR5B, HIPK3, HLCS, HYDIN, IFT88, IGF2BP2, IL12RB2, ING1, INPP4B, INTS4, INTS7, ITPKB, KCNB2, KCNIP1, KCNIP4, KCNMB1, KCNN2, KCTD14, KCTD21, KDM2A, KDM4C, KDM5B, KDM6A, KIF13A, KIF5C, KPNA7, KRIT1, LHFPL3, LIN28B, LNX1, LOXHD1, LRP5, LRRC66, LSM14A, LY86, LYPD1, LYPD6B, MACROD2, MAD1L1, MAGI2, MAOB, MAPK4, MATN2, MCF2L, MCTP1, MED15, METTL8, MIMS2, MINK1, MME, MNS1, MORC2, MOV10L1, MPP7, MRPL3, MRS2, MS4A5, MSRB3, MXD3, NAA15, NARS2, NCOA2, NDUFC2, NELL1, NFKB1, NKAIN3, NMNAT2, NOX4, NOXRED1, NR3C2, NRAP, NRBF2, NT5DC1, NXPH1, NYAP2, OBI1, OCA2, OSBPL6, OTULINL, P2RX5, PABPC1, PAG1, PAK1, PARD3, PARVA, PAX3, PC, PCF11, PDE11A, PDE3A, PDGFD, PDZK1, PEBP4, PELI2, PGR, PHF14, PHLDB3, PIBF1, PIGH, PIGK, PIP4K2A, PIP5K1B, PLA2G4B, PLCB1, PLCH1, PLPPR1, PPP1R1C, PPP6R3, PRCP, PRDM5, PRDX3, PRELID1, PRKN, PRUNE2, PTPRN2, RAB11FIP1, RAB24, RAB30, RAB8A, RALB, RALYL, RANBP17, RBM41, RFT1, RIMBP2, RNF43, RNGTT, RNLS, RORA, RPAP2, RPN1, RPSA, RSF1, RSRC1, RSU1, SAE1, SAT2, SATB2, SEC23IP, SEMA3A, SEMA3C, SERPINH1, SFT2D2, SGCB, SGF29, SH2D4A, SH3BGRL2, SH3BP4, SHBG, SHISA5, SHROOM3, SHROOM4, SHTN1, SI, SIN3B, SLC24A2, SLC24A4, SLC25A31, SLC30A4, SLC30A7, SLC30A9, SLC4A10, SLC6A4, SLC71A2, SLC8B1, SLIT2, SMAP1, SMARCA5, SNED1, SORCS2, SORCS3, SPAG16, SPATA22, SPECC1L, SPTBN5, SS18, ST7, ST8SIA4, STIM2, STK10, STPG2, STX6, SUN2, SUPT4H1, TAFA1, TCF25, TCF4, TENM2, TENM4, TEX11, THAP6, THRSP, TIAM2, TJP1, TMCC2, TMEM164, TNPO1, TNR, TOP2B, TRAPPC12, TRIM24, TRIM33, TRPS1, TSEN15, TSHR, TSHZ2, TTLL11, TUBA1A, TUBA1C, UBAC2, UBE2G1, UBE2U, UGDH, ULK4, UNC13C, USH1C, USH2A, USP10, USP35, USPL1, UTRN, VEGFA, VTI1A, WDFY4, YPEL2, ZBTB20, ZFYVE9, ZNF398, ZNF550, ZSCAN22
Column: 13059_2024_3288_MOESM2_ESM.xlsx-Table_S25-Unnamed_5

Genes (1332): AADAT, AAK1, ABCA12, ABCA6, ABCB5, ABCB7, ABCC10, ABCC4, ABCC8, ABHD12, ABI3BP, ABLIM2, ABTB2, ABTB3, ACAA2, ACAP2, ACBD3, ACBD6, ACOX3, ACOXL, ACSM3, ACSM4, ACTR1A, ADAMTS12, ADAMTS20, ADAP1, ADCY2, ADCY3, ADCY8, ADGRE1, ADGRF5, ADGRG1, ADGRG7, ADGRL3, ADGRV1, ADM2, AFDN, AFG1L, AFG2A, AGBL1, AGMO, AGPS, AHCTF1, AHSG, AK2, AK5, AKAP7, AKT2, ALK, ALKBH8, ALMS1, AMBP, AMPH, ANK2, ANK3, ANKRD17, ANKRD31, ANKRD42, ANKRD44, ANKRD66, ANKS1B, ANKS4B, ANO2, ANO4, ANTXR1, ANTXR2, ANXA5, AP2A2, AP5B1, AP5Z1, APBA3, APBB2, APC, APOBEC2, APOOL, ARB2A, ARHGAP10, ARHGAP17, ARHGAP22, ARHGAP24, ARHGAP6, ARHGEF28, ARHGEF3, ARHGEF4, ARID1B, ARID5B, ARL14EP, ARL3, ARMC2, ARMH3, ARNT2, AS3MT, ASCC1, ASCC3, ASH1L, ASIC2, ASPG, ASTN2, ASXL3, ATF1, ATF6, ATG4C, ATOX1, ATP10A, ATP10B, ATP2B1, ATP4A, ATP5MK, ATP8A1, ATP8A2, ATP8B4, ATP9B, AUTS2, AVL9, BASP1, BAZ2B, BBOX1, BBS2, BBS9, BBX, BCAS2, BCAS3, BECN2, BICC1, BICD2, BICRAL, BLK, BLOC1S6, BMPR1B, BMPR2, BORCS7, BPIFB4, BPIFB6, BRD10, BRD8, BST1, BTBD9, BTRC, BYSL, C1QTNF2, C2CD3, CAB39, CAB39L, CABCOCO1, CABS1, CACNA1A, CACNA2D1, CACNA2D3, CACNA2D4, CACNB2, CADM2, CADPS, CADPS2, CALCR, CALD1, CALHM1, CALHM2, CALHM3, CAMK1D, CAMKMT, CAMTA1, CAPN13, CAPZA2, CAPZB, CASK, CATSPERB, CC2D2B, CCBE1, CCDC102B, CCDC13, CCDC141, CCDC167, CCDC170, CCDC39, CCDC73, CCDC90B, CCDC91, CCDC93, CCIN, CCN4, CCND3, CCNJL, CCSER1, CCT3, CD7, CDA, CDC23, CDC25A, CDC42BPA, CDC42BPB, CDH12, CDH13, CDH2, CDH7, CDK14, CDK6, CDKAL1, CELF5, CENPM, CENPQ, CEP162, CEP170, CEP63, CEP70, CERS3, CERT1, CFAP43, CFAP54, CFAP58, CFH, CGA, CGNL1, CHD9, CHL1, CHM, CHST11, CHST9, CIDEC, CKMT2, CLCN5, CLDN18, CLIP4, CLMN, CLSTN1, CLSTN2, CLYBL, CMTM2, CMTM4, CMTM8, CMTR1, CNBD1, CNNM2, CNOT6, CNOT6L, CNOT9, CNPY3, CNTN2, CNTN3, CNTNAP2, CNTNAP5, COL10A1, COL11A2, COL14A1, COL17A1, COL21A1, COL24A1, COL25A1, COL27A1, COL4A5, COL4A6, COL5A1, COL5A2, COL6A2, COL6A5, COMMD10, COP1, COPB2, COPG2, COPS3, CORO1C, CORO2A, COXFA4, CPEB3, CPEB4, CPED1, CPNE3, CPNE4, CPNE8, CPSF2, CPSF3, CPXM2, CRACD, CRIP3, CRISP3, CRISPLD2, CRPPA, CRTC3, CRYBG3, CRYM, CSGALNACT1, CSMD1, CSMD3, CSNK1A1, CSNK1G3, CSTF2, CTBP1, CTNNA2, CTNNA3, CTNND2, CUEDC1, CUEDC2, CUL7, CUL9, CWC22, CX3CL1, CYP17A1, CYP2C18, DAAM2, DACH1, DACH2, DAPK1, DBX2, DCAF10, DCAF13, DCC, DCDC2C, DCTN5, DCTPP1, DCUN1D3, DDB2, DDX42, DDX54, DDX59, DENND1A, DEPTOR, DGKB, DGKK, DHRS12, DIAPH2, DIAPH3, DIMT1, DIP2B, DKK2, DLEU7, DLG2, DLGAP1, DLK2, DMD, DMXL1, DNAH11, DNAH12, DNAH14, DNAH3, DNAH5, DNAH6, DNAH7, DNAH8, DNAI7, DNAJC10, DNAJC13, DNAJC28, DNAJC5G, DNASE1, DNER, DNM3, DNPH1, DOCK10, DOCK2, DOK5, DOK6, DPCD, DPP10, DPP6, DPPA4, DPYD, DPYS, DSCAM, DST, DTNA, DTWD2, DUXA, DYM, E2F6, EEA1, EFHC2, EFR3B, EHHADH, EHMT1, EIF3A, EIF3L, EIF4E3, EIF4G3, EIPR1, ELAPOR2, ELF2, ELL2, ELMOD3, ELOVL3, ENOSF1, ENOX2, ENTPD8, EPB41L4A, EPG5, EPHA5, EPHA6, EPHB6, EPM2A, ERC2, ERCC4, ERCC6L2, ERG, ERI2, ERMN, ERO1A, ERV3-1, ESRRB, ESYT2, EVC, EVL, EXOC4, EXT2, EXTL3, FAM111B, FAM151A, FAM151B, FAM184A, FAM217B, FAM227B, FANCC, FARP1, FAS, FAT1, FAT3, FAU, FBXL15, FBXL7, FBXO16, FBXO42, FBXW4, FEZ1, FEZ2, FGD4, FGF1, FGF12, FGF14, FGF7, FGF8, FGFR1OP2, FGGY, FHIP2A, FHL5, FMN2, FMNL2, FMR1, FOXK1, FOXN3, FOXO3, FOXP2, FOXP4, FRAS1, FREM3, FRK, FRMD4A, FRMD4B, FRS3, FSHR, FTO, FUT9, FYB1, FZD3, GABPA, GABRB2, GABRB3, GABRG3, GALNT1, GALNT16, GALNT18, GALNTL6, GAN, GBE1, GBF1, GCC2, GEN1, GFOD2, GLCCI1, GLIPR2, GLMP, GLRA1, GMCL1, GNA14, GNAQ, GNB5, GPC1, GPC3, GPC5, GPC6, GPHN, GPM6A, GPR33, GPRIN3, GPSM2, GREB1L, GRIA1, GRIA4, GRID2, GRIK2, GRIN1, GRIN2A, GRIN3A, GRIP1, GRK5, GRM1, GRM3, GRM5, GRM6, GRM7, GRM8, GSDMA, GSDME, GSTO2, GTF3C1, GUCA1A, GUCA1B, GULP1, GXYLT1, HAO1, HAT1, HCN1, HCN4, HCST, HECTD1, HECW2, HERPUD1, HGF, HHAT, HHLA2, HIBADH, HIF1AN, HK2, HMBOX1, HMCN1, HMGXB4, HMMR, HNRNPA1, HPS6, HPSE2, HS3ST4, HS3ST5, HS6ST3, HTRA3, HYCC1, IARS2, ICA1, ICE1, IFT140, IFT54, IFT56, IGF1R, IGLON5, IL12B, IL15, IL1RAPL1, IL1RAPL2, IL23R, IL38, ILDR2, IMMP2L, IMPG1, INA, INCENP, INPP4B, INPP5D, INPP5F, INTS13, INTS7, IPO9, IQGAP1, IQSEC3, ITGA4, ITGB1BP1, ITPRID1, ITPRIP, JAGN1, JAKMIP3, JAZF1, JCAD, JPH1, KATNIP, KAZALD1, KBTBD12, KCNB2, KCNG3, KCNH7, KCNH8, KCNIP2, KCNIP4, KCNJ6, KCNMA1, KCNMB2, KCNN2, KCNQ5, KCNT2, KCTD3, KCTD7, KCTD8, KCTD9, KHDRBS2, KIAA0753, KIAA1191, KIAA1217, KIAA1328, KIF14, KIF16B, KIF20A, KIF26B, KLC4, KLF12, KLHDC3, KLHDC7A, KLHL1, KLHL14, KLHL25, KLHL4, KNDC1, KNTC1, KRT18, KRT80, KY, LAMA4, LAMB3, LAMP3, LANCL1, LANCL3, LARGE1, LARS1, LBX1, LCT, LDAF1, LDAH, LDB1, LDLRAD3, LEPR, LGR6, LGSN, LIMCH1, LIMS1, LIN28B, LIN52, LIPT2, LMAN1, LMBR1L, LMNB1, LMNTD1, LPCAT1, LRBA, LRFN2, LRFN5, LRP1B, LRP5, LRRC39, LRRC4C, LRRC7, LRRFIP1, LRRIQ1, LRRN2, LRRTM4, LSAMP, LSMEM1, LTV1, LYPD1, LYRM1, LYRM4, LZTS2, MAB21L3, MACROD2, MAGI2, MAL2, MAP2K5, MAP3K9, MAPK10, MARCHF1, MARVELD1, MAST3, MATCAP2, MBNL3, MCM10, MCM6, MCTP1, MCTP2, MCUB, MDFI, MDFIC2, MDGA2, MDN1, MEA1, MECOM, MED12L, MED20, MED22, MED27, MEF2C, MEI4, METRNL, METTL24, MFHAS1, MGAT4C, MIF, MIOX, MIPOL1, MLH1, MLXIP, MMP16, MMP20, MMRN1, MMUT, MND1, MOCS1, MOSPD1, MPZL1, MROH9, MRPL2, MRPL43, MRPL49, MRPS10, MSH2, MSI2, MSRA, MTARC2, MTFR1, MTUS1, MTX2, MYDGF, MYH15, MYH8, MYO15A, MYO16, MYO1F, MYO5B, MYOF, MYOZ2, N4BP1, NAALADL1, NAALADL2, NALF1, NARS2, NAV3, NBAS, NBEA, NCALD, NCAM2, NCKAP5, NCOA1, NCOA7, NCR1, NDUFB8, NEB, NEBL, NEDD9, NEGR1, NEK11, NELL1, NELL2, NEURL1, NFASC, NFATC2, NFE2, NFKB2, NFRKB, NFYA, NGLY1, NIPA1, NIPSNAP3A, NKAIN2, NKAIN3, NLGN1, NLK, NLRP3, NMT2, NOD1, NOL4, NOLC1, NOTCH2, NOX1, NOX4, NOXA1, NPAS3, NPFFR2, NPHP4, NPM1, NPM3, NQO2, NRG2, NRG3, NRIP3, NRP2, NRXN1, NRXN3, NSD3, NSG1, NSUN4, NT5C2, NT5DC1, NTNG1, NTRK2, NTSR1, NUCB2, NUDCD1, NUF2, NUP133, NUP214, NXF1, NXPH1, NYAP2, OARD1, ODF2L, OGA, OLFM1, OLFM3, OPCML, ORC5, OSBPL3, OSBPL6, OTOGL, OTUD6A, OTUD7A, OXSR1, P2RY12, P3H2, PACSIN2, PAK4, PAK5, PAQR5, PARD3B, PARM1, PARP8, PATE1, PAX2, PCBP3, PCDH11X, PCDH15, PCDH19, PCDH9, PCDHB14, PCGF6, PCLO, PCNX2, PDCD11, PDE11A, PDE1A, PDE1C, PDE2A, PDE4D, PDE5A, PDE7B, PDGFD, PDLIM5, PDSS2, PDZD7, PDZRN4, PEAK1, PELI2, PEX6, PEX7, PFKFB3, PGBD5, PGC, PHLDA1, PHLPP1, PIGK, PIGT, PIK3C2G, PILRB, PINX1, PITX3, PKHD1L1, PKNOX1, PLA2G4B, PLCB1, PLCB4, PLCE1, PLCG2, PLCH1, PLCL1, PLD5, PLEK, PLEKHA5, PLEKHB2, PLEKHG1, PLEKHH2, PLPPR1, PM20D2, PNKD, POC5, POLL, POLN, POLR3B, POLR3D, PPM1B, PPM1D, PPM1L, PPP1R12A, PPP1R9A, PPP2R2A, PPP2R2B, PPP2R5D, PPP3CA, PPRC1, PRDM5, PRELID3A, PRICKLE4, PRIMA1, PRKAG2, PRKCA, PRKCB, PRKCE, PRKCH, PRKG1, PRKN, PRLR, PROC, PRORP, PROS1, PRPF19, PRPH2, PRR5L, PRRG4, PRSS22, PSD, PSEN1, PSMD14, PSMD4, PTBP3, PTCRA, PTGER3, PTGES2, PTK7, PTPN13, PTPN14, PTPN23, PTPRB, PTPRD, PTPRE, PTPRF, PTPRJ, PTPRK, PTPRM, PTPRN2, PTPRR, PXYLP1, QTGAL, RAB20, RAB31, RAB6B, RAB8A, RABGAP1L, RACK1, RAD23B, RALGAPA1, RALGPS2, RALYL, RAPGEF2, RARB, RARS2, RASGRF2, RASGRP1, RAVER2, RBFOX1, RBFOX3, RBM33, RBM41, RBM6, RBMS3, RCBTB1, RCC1L, REEP5, RELN, RFX3, RGS6, RGS7, RGS9, RHOBTB1, RIC8B, RIMS1, RIN2, RMDN1, RNASEH1, RNF149, RNF180, RNF213, RNF7, ROBO1, ROBO2, ROR2, RPAP2, RPE65, RPIA, RPL7L1, RPS6KC1, RRP36, RSRC1, RSRC2, RSU1, RTN3, RYR2, RYR3, S100A16, S100PBP, SACK1B, SBF2, SCAPER, SCEL, SCN10A, SCN2A, SCN9A, SCNN1B, SCUBE3, SDCCAG8, SDK1, SEC23A, SEC24A, SEC24B, SEMA3A, SEMA3D, SEMA3E, SEMA4D, SEMA4G, SEMA5A, SEPHS2, SEPTIN11, SEPTIN9, SERTAD2, SESN2, SETBP1, SETD7, SF3B1, SFR1, SFXN2, SFXN3, SGCD, SGMS2, SGTB, SH3PXD2A, SH3RF1, SHB, SHC3, SHCBP1, SHISA5, SHISA9, SHROOM3, SIK3, SIL1, SIN3B, SIPA1L2, SIPA1L3, SKAP1, SLC12A5, SLC15A5, SLC16A12, SLC17A4, SLC1A2, SLC22A7, SLC24A2, SLC24A3, SLC26A7, SLC27A2, SLC2A13, SLC30A8, SLC35D1, SLC35D2, SLC35D4, SLC35E3, SLC35E4, SLC35F1, SLC35F4, SLC38A6, SLC38A9, SLC39A10, SLC39A13, SLC46A3, SLC60A1, SLC68A1, SLC6A1, SLC6A3, SLC7A1, SLC8A1, SLCO3A1, SLF2, SLIT2, SLIT3, SLK, SLX4IP, SMC2, SMC6, SMIM10L1, SMKR1, SMURF2, SMYD3, SNAP91, SNTG2, SNURF, SOD3, SORBS1, SORCS1, SORCS2, SORCS3, SORL1, SOX6, SPAG9, SPATA17, SPATA22, SPATA3, SPATA6, SPATC1L, SPECC1L, SPHKAP, SPICE1, SPIRE1, SPNS3, SPOP, SPTBN5, SRD5A2, SREBF2, SRF, SRRD, SRSF4, SSBP2, SSBP3, SSH1, ST6GALNAC3, ST7, ST8SIA4, ST8SIA6, STAG1, STARD13, STARD9, STAT4, STK32A, STK32B, STK4, STN1, STPG1, STPG2, STS, STX5, STX8, SUCLG2, SUFU, SUGCT, SULT2B1, SUN1, SUN3, SUPT3H, SURF6, SUSD1, SV2A, SVEP1, SVIL, SYNC, SYNE1, SYNE3, SYNPO2, SYT1, SYT9, SYVN1, TAB2, TACR3, TAF2, TAF5, TAF8, TAFA1, TATDN3, TBC1D19, TBC1D22A, TBC1D32, TBCC, TBCE, TCF4, TCN2, TDP1, TDRD3, TEAD1, TENM3, TENT4B, TET2, TEX9, TFCP2L1, TFEB, TFIP11, THEMIS, THRB, THSD4, THSD7A, THSD7B, THUMPD1, TJAP1, TJP3, TLL1, TLN2, TLR2, TLX1, TMC7, TMCO1, TMEFF1, TMEM117, TMEM119, TMEM132C, TMEM135, TMEM150C, TMEM154, TMEM156, TMEM164, TMEM212, TMEM233, TMEM236, TMEM267, TMEM42, TMEM62, TMEM94, TMPRSS11B, TMPRSS7, TMTC1, TNFAIP8, TNR, TNRC18, TNRC6A, TOM1, TOMM6, TOMM7, TOPBP1, TRAP1, TRAPPC12, TRAPPC8, TRAPPC9, TRDMT1, TRDN, TREH, TREM1, TREM2, TREML1, TREML2, TRERF1, TRIM24, TRIM33, TRIM41, TRIM54, TRIM8, TRMT13, TRPM3, TRPS1, TRPV6, TSHR, TSHZ2, TSPAN11, TSPO2, TTBK1, TTC23, TTC28, TTC39B, TTC6, TTC7A, TTLL8, TTLL9, TTYH3, TUSC3, TUT7, TWNK, TYROBP, UBASH3A, UBE2F, UBE2G2, UBE2W, UBN2, UBR2, UCK2, UFM1, ULK4, UMAD1, UMPS, UNC5CL, URI1, USH1C, USH2A, USP10, USP32, USP45, USP49, USPL1, UTP18, UTRN, VANGL1, VAV3, VAX2, VEGFC, VMP1, VOPP1, VPS13B, VPS26A, VPS45, VPS50, VPS54, VPS8, VSIG10L, VWA3B, WAC, WASF1, WBP1L, WDFY2, WDPCP, WDR25, WDR49, WDR70, WDSUB1, WIF1, WSB1, XDH, XPO7, XXYLT1, YAP1, YARS1, YWHAE, ZBBX, ZBTB16, ZBTB20, ZBTB34, ZBTB35, ZC3H12D, ZC3H15, ZCCHC9, ZDHHC14, ZDHHC17, ZEB1, ZFAND3, ZFAT, ZFPM2, ZFYVE28, ZNF235, ZNF318, ZNF367, ZNF385D, ZNF423, ZNF496, ZNF521, ZNF536, ZNF618, ZNF652, ZNF771, ZNF804B, ZNF81, ZNF827, ZP2, ZRANB3, ZSWIM6
Column: 13059_2024_3288_MOESM2_ESM.xlsx-Table_S27-Unnamed_5

Paper: PMC11155191 (part 1 of 2)
